Paper: PMC12750602
Gene lists read by software from the paper's tables and supplementary files (Rummagene). Names were converted to human gene symbols, whatever the organism studied; row order is not kept.

Column: 12951_2025_Article_3949.nxml-Table_2-Name_of_the_Antibody
Genes (9): ACLY AKT1 ATF4 BDNF DDIT3 DLG4 GAPDH MAP1LC3A SYN1
